Paper: PMC8203646
Gene lists read by software from the paper's tables and supplementary files (Rummagene). Names were converted to human gene symbols, whatever the organism studied; row order is not kept.

Column: 41598_2021_Article_91864.nxml--Gene_symbol
Caption: Among 64 DEGs which were significantly identified in the first analysis, **3**  Identified differentially expressed genes (DEGs) associated with AML drug resistanceARAP3SORT1INPP4BACSM3PADI4DCHS1ACP6MACROH2A2PELI2AKT3ALOX5ICA1GABBR1LMO4SPATA6RIPOR2GBP2PXDC1INSIG1NRIP3GALNT6MREGLHFPL2AFF3MATKEPAS1MGAT4AEMP1RPS6KA2S100BSERPINF1TUBB2ASPP1JUN
Genes (34): ACP6, ACSM3, AFF3, AKT3, ALOX5, ARAP3, DCHS1, EMP1, EPAS1, GABBR1, GALNT6, GBP2, ICA1, INPP4B, INSIG1, JUN, LHFPL2, LMO4, MACROH2A2, MATK, MGAT4A, MREG, NRIP3, PADI4, PELI2, PXDC1, RIPOR2, RPS6KA2, S100B, SERPINF1, SORT1, SPATA6, SPP1, TUBB2A
